Paper: PMC4472038 (part 3 of 5)
Source: Rummagene, which extracts columns of genes from supplementary tables. Genes are given as human symbols even where the study used another organism, and not in the table's order.

Column: mmc5.xlsx-Table_S4-Unnamed_27
Genes (57): XPNPEP3, HBA1, DUSP9, COX6B1, ATP5PF, TUBA1B, GPC3, HBG1, GYPA, RPL27A, HMGB2, MZT2B, HBM, SLC4A1, CPOX, PEG10, GSN, CCDC152, RBX1, GPX4, OAZ1, ANP32B, RPLP2, MZT2A, INS-IGF2, RPL32, FXYD2, PCBP2, UBA52, AHSP, NBEAL1, RPL13A, APOC2, MAZ, HBA2, PRDX2, HBB, HNRNPL, AFP, RPLP1, DLK1, ATP5IF1, VIM, TUBB4B, SLC25A37, UROD, HBG2, RPL12, PFN1, PTGES3, GABARAP, ATOX1, MT1F, TFRC, TMSB10, NACA2, FXYD6-FXYD2

Column: mmc5.xlsx-Table_S4-Unnamed_28
Genes (18): CAT, HSP90B1, NUCLEOLIN, F2, ITIH1, MYL6, SRP9, SLC25A5, PRDX1, ITIH3, YWHAE, GAPDH, SERPINA6, ANGPTL3, PLG, DDX5, CANX, PSAP

Column: mmc5.xlsx-Table_S4-Unnamed_29
Genes (20): AGXT, PTMS, SAT1, DHCR7, COL18A1, IGFBP4, TLCD4, FGL1, ACADVL, SPP2, NDRG2, CLTC, ZFP36L1, SERPINA3, FCGRT, H3-3B, NIPSNAP1, ARF1, CTSL, F12

Column: mmc5.xlsx-Table_S4-Unnamed_30
Genes (78): ORM1, P4HB, RPL11, LIPC, FADS2, GATM, HSP90AA1, PAH, SERPINF2, ATP5F1A, CTSD, TF, FGB, RARRES2, APOC1, EIF4A2, TTR, SERPIND1, APOA2, IDI1, RPL37A, APOB, SERPINC1, ORM2, FGG, PEBP1, SERPINA1, XBP1, HSP90AB1, SCD, APOH, ALDOB, TMBIM6, CPS1, TPT1, ATF5, RBP4, APOA1, RACK1, CTSB, UGT2B4, FABP1, RPS11, NACA, ITIH2, FGA, ACADSB, A2M, B2M, HNRNPA2B1, APOE, APOC3, RPS3, AGT, ATP5MC3, IGF2, FN1, MSMO1, HPX, EEF2, SELENBP1, RPL23, HMGCS1, TM4SF4, HPN, AHSG, FTL, CD63, CLU, DHCR24, ASGR2, C3, GNAS, RPL35A, ALB, RHOA, HSPD1, AMBP

Column: mmc5.xlsx-Table_S4-Unnamed_32
Genes (88): HOXB5, TAF10, PPP1CC, RPL36, MACROH2A1, CS, CKB, NDUFA12, HMGA2, SULT1E1, NDUFB9, H2AX, APOA2, RBBP4, PA2G4, HBE1, PBX1, CCND2, HSPD1, MRPL20, PSMB7, LMNB2, SET, ITPRIPL2, FABP1, HNRNPR, TCP1, TMEM258, TYMS, AHSP, ITM2C, FZD7, LBR, TMPO, PRPF19, LGALS1, AMBP, ZNF428, C12orf57, NDUFA13, NASP, MCM7, CBX5, MYL7, CLTA, MZT2A, SNRPB, FBL, AHSG, PSMA2, RPS4Y1, IDH2, AFP, COL5A2, ZNF90, MDH2, APOC1, MIF, ATOX1, RAB34, RPS15A, HMGB2, CCT2, TOP2A, PPP2R1A, FAU, TAX1BP3, OST4, U2AF1, C1QBP, SSBP1, UQCRH, UQCRQ, SELENOW, KPNA2, NDUFV1, NME4, SLC25A5, TUBB2B, SRSF2, TBCB, SMARCC1, PCLAF, PFN2, IRF2BPL, APOA1, HMGN3, MARCKSL1

Column: mmc5.xlsx-Table_S4-Unnamed_33
Genes (36): WDR83OS, PLAC9, MTURN, CRYAA, CEBPD, CLSTN1, EIF3B, MAF, H3-5, NR2F1, TRA2A, PSMD10, TCF21, PON2, NPTN, PNPLA2, NSA2, GNG11, HPGD, NID2, RAD23B, RAB5C, TCEAL4, NUDT4, HHIP, TSPO, MBIP, EXOSC7, CHST2, SDC2, CCNG2, GUK1, CXCL14, COMT, COL27A1, KMT2E

Column: mmc5.xlsx-Table_S4-Unnamed_34
Genes (793): AFF1, MICAL2, SDC1, ARPP19, DHCR24, CMTM6, QKI, SNX1, PLXNB2, EIF3E, KDM2A, LASP1, C1QC, DOCK9, PRNP, CEMIP2, DNM2, SERINC3, YME1L1, UNC13B, TMEM123, ADIPOR1, TM9SF2, SURF4, MCAM, SUN1, ATP2A2, GDI2, PLEKHB2, TNS1, LIPA, INMT, CALR, DOCK6, RPL10A, TMBIM1, SON, BNIP3L, ECE1, SLCO2B1, PDLIM1, CAP1, FUS, TJP1, ZC3H7B, PSME1, SEC24C, RPL8, SLC25A3, CFL1, RNF10, CAST, RNF145, PDCD6IP, LGALS3, ICAM1, EIF5, COL8A1, GLUL, ERGIC1, DAG1, RPL18, C3, PRDX6, COPA, JUNB, MGAT1, KRT19, NOTCH2, SLC38A10, WNK1, ATF4, PDGFRB, DPYSL3, ITPR3, HECTD1, DUSP6, ADGRF5, TJP2, HLA-DPB1, TSC22D1, ARHGEF2, GANAB, DDB1, AHNAK, HUWE1, MAPK1, ACADVL, CAVIN1, C1orf198, CPM, PLS3, HLA-E, ARPC2, FERMT2, CEACAM6, SCEL, LAMA4, HSPA5, CCN1, KRT8, FCGR3A, SREBF2, STAT3, CTTN, PTPRF, CTSC, ZFAND5, LITAF, STAB1, AFDN, DUOX1, ESYT2, TFRC, DKK3, EDNRB, STAT6, NIBAN2, CRIM1, KPNB1, ILRUN, NR3C1, FBLN5, ROS1, PLD3, WARS1, FLNB, FCN3, SLC38A2, PRELP, ITGA3, ARPC5, BMPR2, SERBP1, PICALM, PPP2R5A, RPL19, TAGLN2, ZYX, STOM, CAPN1, SFTPA1, PREX1, RBM25, CAPN2, RPS6KA2, FBXL5, FTH1, CDH1, DIAPH1, KANK2, ZBTB4, LAPTM4A, F13A1, LENG8, RAB7A, ADAR, FAM120A, EIF4B, UBC, MGLL, SRSF6, SLIT3, PTPN13, ABLIM1, DMBT1, LRRK2, POLR2A, KIDINS220, MSMO1, CELF2, SH3D19, GRINA, GRN, MLPH, SLC25A6, NFE2L1, EIF3L, SLFN5, CDC42BPB, C1S, FKBP1A, MTUS1, LAMP2, PTGDS, CTSH, OGT, ARLN, IL6ST, REEP5, CAV2, CDC42, TRIM8, MAOA, CCNL1, UBA1, SEC14L1, ATP2B4, IL1R1, RBL2, PLEC, ZRANB2, TNRC18, RPS16, IGF2R, CALCRL, FLOT1, TNS3, NOTCH4, ATP1B1, TMEM248, ANXA6, RAB11FIP1, PMP22, CD47, ATP2C1, ANXA2, SELENOF, RPS5, ITGA6, PRRC2C, SERPING1, ALPL, CD9, LMO3, MATR3, MYH10, UBQLN1, SMARCA2, DDX39B, EML4, PALLD, YWHAQ, RPL3, PARM1, MPEG1, LCP1, NKTR, LDLR, RNF213, CFLAR, UTRN, LGMN, TM4SF1, PODXL, SDC4, NAPSA, TPP1, ENO1, EZR, CHD2, SQSTM1, VAT1, MAP4, NEK7, HLA-C, AP2M1, CALCOCO2, EEF1A1, TEK, ANXA4, NFE2L2, TOMM20, GNB2, RHOB, LMAN1, SUSD2, ACTA2, PUM2, RAB10, HLA-DPA1, GLS, CSNK1D, STT3B, CNN3, ERAP2, SEC61A1, ALDH2, ARHGAP29, NDRG1, HNRNPC, RPS4X, SF3B1, SPTAN1, SPAG9, MUC1, PCM1, LTBP3, LTAP1, NOP53, ZEB2, CD151, CD55, MBNL1, S100A4, SEC31A, MSR1, MARCO, BTF3, EFEMP1, HEG1, RRBP1, TM9SF3, STX12, CCNL2, JAK1, SLPI, IFNGR1, UHMK1, SLCO2A1, HMGCS1, KLF6, ABHD2, SRSF1, ADGRL2, GGA2, SAMHD1, SH3GLB1, NONO, SNRNP70, SORT1, ACP5, LRP10, CXCL16, LRRC32, LTBP2, CLIC5, ABR, TARDBP, CTNNB1, TPR, PARP14, ALCAM, TMT1A, EPS8L2, ADAM9, GJA1, GNS, PKM, ANXA3, NISCH, SEPTIN9, GSN, ACTB, VCL, PPL, SRSF3, SGK1, THBS1, SFTPA2, LTA4H, GPRC5A, ASPH, ID1, TMEM245, DAZAP2, SEL1L, CYP4B1, GLG1, VIPR1, THRAP3, RAB1A, SPOCK2, ANXA11, CSF3R, RTN3, CYBB, DLC1, GPX3, RPS24, PAPSS2, DNAJA1, SRPRA, KLF13, NUMA1, SCNN1A, KLF10, COL6A2, MARCHF6, LEPROT, CLK1, SEL1L3, LMO7, FCGRT, SECISBP2L, XAF1, TMEM109, BGN, BTNL9, S100A6, HSD17B4, COTL1, LAP3, AKAP13, RTKN2, RPS8, GNAQ, SNX30, ETS1, HLA-DQB1, MYL12B, NHERF2, EHD2, HLA-DRB5, WAC, LTBP4, ITGB1, PCYOX1, C1QA, GPNMB, ACSL4, S100A11, CDV3, SCP2, PTPN12, MGP, PNISR, NPNT, VAMP3, FGL2, RGS5, ILF3, CAPRIN1, ALDH1A1, IQGAP1, RPS14, ACSL1, DYNC1LI2, ANXA1, CCND3, SPARCL1, HNRNPD, PTPN11, MYH9, GRK2, LMNA, RAB2A, LRRFIP1, FDFT1, HLA-DRB1, ALOX5, GAS6, ZMYND11, CAB39, CTNNA1, BHLHE40, KTN1, ARHGDIB, EFNB2, PJA2, KIF1C, TNFSF10, TSC22D3, ANO6, ITGB6, FASN, PEA15, MAN1A1, PDE4DIP, PPP2CB, EPB41L2, PIGR, NBEAL2, PTBP1, LBH, CALM2, NFKBIA, ARCN1, NFIX, MINK1, S1PR1, TSPAN14, KRT7, HERPUD1, TBC1D9B, CHP1, NR4A1, CMPK1, CALCOCO1, ADGRE5, BTG2, FURIN, ARHGEF1, PKN1, ATP6V1B2, CAPZA2, BAZ2A, LAMP3, RPS6KA3, VAPA, UBL3, TIMP2, CADM1, YBX1, NEDD4L, C4BPA, LARP1, MYOF, TACSTD2, CTDSP2, HLA-B, EMP2, DAPK1, TMED10, PLXND1, USP34, CD81, RPS19, NCOR2, TUBB, HSPG2, AKT1, CAVIN2, HNRNPH1, HIPK3, CD164, ANTXR1, SLC44A2, G3BP2, STEAP4, DDX24, TAPBP, WWC2, MBTPS1, ABI3BP, FMO2, DDR1, TMEM43, CNOT12, PAM, SLC34A2, CTNND1, CLU, ARHGDIA, SYNPO, CNOT1, ARAP1, LGALS3BP, SELENOP, RPLP0, BSG, CD163, OGA, TUG1, MYO1B, WDR82, EIF4G1, ITGB2, THBD, PLPP3, ATN1, RPL37, ATP6AP2, HSPA8, ITGA1, LRP1, ACIN1, DYNC1H1, FOSB, EIF1, CTSB, RPN2, AQP3, PDK4, HDGF, EFCAB14, TSPAN13, AGER, SEPTIN7, WFS1, ATP1A1, RDX, ADA2, RPL10, HNRNPK, OGDH, FLII, ACVRL1, PTPRM, IL7R, ATP5F1B, SFPQ, RBM3, SUSD6, PIEZO1, ACTN4, TMSB4X, ALDH3A2, DHX9, RPL5, PLXNA2, CCDC50, PRPF8, SDCBP, CLIC1, TFPI, IL13RA1, TKT, MMP14, GAA, GBP4, SLC39A8, TRIM22, QSOX1, KIF5B, JCHAIN, IFITM3, STING1, EDEM1, IFI27, XBP1, MYL12A, ARRDC3, CREG1, ABCA3, HLA-DRA, DDX3X, PTPRC, WWTR1, ANOS1, CORO1C, TPM4, TACC1, CRTAP, SRSF11, TGFBR2, LYZ, PTPRB, PAFAH1B1, TCIRG1, CTSZ, SPCS3, IDS, C1QB, MKNK2, MYO1C, TRIP12, IVNS1ABP, ETS2, NDST1, NBR1, TMEM259, NES, ITGAV, SFTPD, WASF2, SRGN, ARF3, AP2B1, RPN1, WDR26, NTN4, PTP4A1, ETF1, MYH14, PPP1R15A, AHCYL1, SLC40A1, DAB2, TNFAIP2, STAT2, C1orf116, CCN2, CYBRD1, ZFP36, ARHGEF12, ENG, EIF3A, WSB1, SYNGR2, PRRC2A, HLA-DQA1, PGC, PPT1, TNS2, RPS9, CX3CL1, LY6E, INF2, LAMA3, CRTAC1, HNRNPM, CNDP2, TXNRD1, HLA-A, ITPRID2, C1R, TGOLN2, MVP, ZNF664, SLC6A4, FAM107B, KITLG, HSPB1, NDNF, DDOST, ARL6IP5, FAM168B, EPHX1, CCDC69, ARHGAP31, C7, SCD, CNN2, BRD2, HSPA9, LIMA1, NCKAP1, BCLAF1, WWC3, NOTCH3, JUP, CHD4, MAT2A, LAMA5, CTSS, FBLN1, ARGLU1, CD4, SF1, CACNA2D2, SERINC1, HOPX, NEBL, AEBP1, RPS20, MPRIP, PAPOLA, UBB, MRC2, GNB1, AHCYL2, NDFIP1, TMEM63B, LIMCH1, HDAC7, SOCS3, CD46, PIK3R1, NRP1, SLIT2, MYO9B, TMEM59, DCAF7, JCAD, APH1A, CD302, EMP1, YWHAZ, RERE, PBXIP1, RAB14, AHR, LAPTM5, RPS6, GPD1L, H1-0, RAPGEF1, SLK, MCL1, XRCC6, LPL, TRAM1, SKI, AGRN, DUSP1, EIF4EBP2, RAB31, RPL28, LAMP1, RPL4, RAB6A, NEDD9, TGFBI, MAP7D1, SYNE1, PTMA, EWSR1, TMEM100, RTN4, HNRNPA3, SUN2, ACTR3, NPC2, DRAM1, DENND3, BAG6, HLA-DMA, AZIN1, TPM3, STAT1, RNH1, TAX1BP1

Column: mmc5.xlsx-Table_S4-Unnamed_35
Genes (109): SPINT2, SERPINH1, APEX1, EIF3C, NDUFA1, TOMM7, COX4I1, PPP1R12A, H2AZ2, INS-IGF2, COX8A, NBEAL1, BEX3, ATP5F1E, HBA1, HBA2, TPM2, ANP32B, ADGRA2, RTL8C, CELF1, MAZ, NR2F2, CYC1, EEF1B2, KCNK3, PSMA7, IGF2, PDIA6, RPL13A, XPNPEP3, NDUFB11, QARS1, ISYNA1, STMN1, MORF4L1, CRLF1, NFIB, HNRNPA0, PCBP1, RBFOX2, MDH1, LRRC75A, SOX4, RPL32, NACA2, COL5A1, PTGES3, MDK, TMEM205, ELAVL1, HBG2, RARRES2, CCT3, PPDPF, PTMS, KHSRP, MZT2B, RAMP2, RPL12, TXNDC17, FIS1, ATP5IF1, TUBA1B, ERH, ATP5MC3, ATP5PF, FKBP3, TRIM28, ROMO1, EMILIN1, SPIN1, UBA52, MAGED2, MEST, KDELR1, ZNF207, GPC3, BRK1, RBP1, VCAN, SMC4, CTBP1, GPX4, RPL27A, COX6B1, PCBP2, FOXP1, RHOC, MTPN, ID3, ZNF503, PFDN5, SRP9, EIF3K, RBX1, HBG1, EID1, TTC3, HNRNPL, CCT6A, EVL, SKP1, DYNC1I2, TPI1, GABARAP, CBX3, ATP6V0C, ILF2

Column: mmc5.xlsx-Table_S4-Unnamed_36
Genes (28): NUCKS1, YWHAH, CALM3, SRSF5, PRDX1, SERPINA1, SRSF7, SF3B2, PTP4A2, RAD21, XPO1, HNRNPF, RPL13, LDHB, DEK, TMED2, EIF4H, LDHA, MLEC, APOE, SEPTIN11, ARF4, HSP90AA1, YWHAG, VCP, ALDOA, HMGB1, CDH11

Column: mmc5.xlsx-Table_S4-Unnamed_37
Genes (69): TIMP3, SEC62, S100A10, CYB5A, NUCB1, SERP1, VWF, ATP11A, LAMB2, SAT1, ADH1B, CAT, RBM39, DDX17, SH3BGRL, SELENBP1, FHL1, CD93, NKX2-1, YAP1, CD36, ZMIZ1, CLDN18, CD74, PTTG1IP, DST, PPP1CB, UBXN4, SFTPB, ASAH1, MAL2, CD44, SFTPC, CDH5, CST3, MYADM, APLP2, EGFL7, CD59, IRF2BP2, LAMB1, PLEKHH2, AQP4, ANXA5, EPAS1, LUM, SMARCA5, AOC3, LIFR, AQP1, MFAP4, VEGFA, MACF1, BCAM, BTG1, SCARB2, MYH11, TOP2B, WIF1, CAV1, LPCAT1, TCIM, LAMC1, CITED2, KCTD12, ITM2B, CDC50A, CALU, ESAM

Column: mmc5.xlsx-Table_S4-Unnamed_38
Genes (140): COL6A3, CHD3, ACTN1, GNAI2, A2M, RPL37A, TAGLN, RPS3, HSP90B1, HNRNPA2B1, SCGB3A2, CNBP, DSTN, FN1, CSDE1, CLTC, RPLP1, PRKAR1A, TMBIM6, EIF4G2, COL4A1, MTCH1, DPYSL2, KDELR2, EIF4A2, HNRNPUL1, ELN, ZFP36L2, HNRNPU, MYL6, MYL9, CIRBP, CALD1, CANX, ADD3, TGM2, COL4A2, GAPDH, YWHAE, TPT1, YWHAB, JUN, PFN1, CYB5R3, APP, PSAP, TUBB4B, LUC7L3, NUCLEOLIN, RPS11, RAC1, STARD7, RPL15, C6orf62, H3-3B, EGR1, CRIP2, PDIA3, PGK1, NAP1L1, OS9, MSN, PABPC1, CAPNS1, DCN, RPL11, MRFAP1, B2M, KHDRBS1, SPARC, GSTP1, TPPP3, SARAF, RACK1, VIM, TBX2, FSTL1, IGFBP5, NACA, COL6A1, HNRNPDL, CALM1, TPM1, FOS, CAPZB, MYLK, FLNA, SNRNP200, COL1A1, WDR1, RNASE1, OAZ1, CCND1, HBB, COL3A1, DDX5, CSRP1, IGFBP7, ARF1, TLN1, SPTBN1, IGFBP4, MTDH, RPLP2, RAB11A, GNAS, RPL23, CLIC4, CTSD, USP22, ACTR2, PEBP1, FKBP8, SEPTIN2, UBE2D3, MMP2, RGCC, TCF4, ACTG1, VPS28, ATP5F1A, XRCC5, TSPAN3, TLE5, RHOA, COL1A2, ZFP36L1, CD63, RPL35A, P4HB, EEF2, HP1BP3, SRRM2, HSP90AB1, TMSB10, ADD1, TUBA1A, HDLBP, FTL, CCNI

Column: mmc5.xlsx-Table_S4-Unnamed_40
Genes (156): TMPO, PCDHGA11, NDUFS4, AP2M1, RAMP2, RAD21, PCDHGA4, ATP5F1E, PDGFRA, OLFML3, YWHAG, ID2, PGK1, ELAVL1, CBX3, MNX1, YWHAB, TCF4, HSPD1, YWHAH, PCDHGB1, CALD1, FLRT2, ID1, TCEAL9, YIPF5, C1QBP, TPM2, PA2G4, EMILIN1, EIF3B, COL18A1, PCDHGB2, NR2F2, PCDHGB6, CTBP1, OST4, NAP1L1, MZT2A, PCDHGA9, POSTN, CKB, HMGB2, PCBP1, COL6A3, PCDHGA8, MAGED2, RAB5C, SMC4, SPIN1, SH3BGRL, PCDHGB4, SFRP1, C12orf57, S100A10, SET, ISYNA1, U2AF1, COL5A2, PCDHGA5, FSTL1, NASP, CALU, RTL8C, BRK1, PCDHGA6, CHD4, SMARCC1, MMP2, TOP2A, FN1, H2AX, RNF7, LY6E, PCDHGC5, LAPTM4B, TUBB2B, KPNA2, ZNF503, ANP32B, SOX9, PCDHGC3, TPM1, NNAT, IRF2BPL, HP1BP3, PODXL, DEK, GAS1, PCDHGA12, ATP5PO, CYC1, FZD7, NUCKS1, MTPN, WDR1, MAP1B, PCDHGC4, ZNF207, PMP22, STMN1, ITM2C, SULF1, ARF4, KHSRP, KDELR1, LAMB1, IGFBP4, GASK1B, ACTR2, RBFOX2, RBBP4, PCDHGA7, PCDHGA10, PLAT, FKBP3, CCND2, TCP1, SEPTIN11, H2AZ2, VCP, PEG10, MIF, TOP2B, PCDHGB3, KHDRBS1, PCDHGB7, DSG2, EVL, MAGED1, DDX1, TAX1BP3, HMGA2, ADGRA2, HBE1, PCDHGA3, PSMB1, ID3, RAB1A, PXDN, PHB2, CRABP1, PCDHGA2, DPYSL2, CCT2, CCT6A, HNRNPR, CALM3, PTGES3, PTN, TIA1, STMN2, PCDHGA1, IRF2BP2, MACROH2A1, PTTG1IP

Column: mmc5.xlsx-Table_S4-Unnamed_41
Genes (25): SCG5, FKBP8, FAU, CHGA, CPA5, AMBP, BCAM, UQCR11, CCL21, TM4SF4, SCGN, CYBA, TAF10, MT1F, ELMO1, IER2, APLP1, UQCRH, HBB, SFRP5, AHSP, FCGRT, REG3G, UQCR10, PNPLA2

Column: mmc5.xlsx-Table_S4-Unnamed_42
Genes (389): TMED3, PLXNA2, PRPF8, PTPRF, MYO1B, RPL5, HSPA5, SERPINA3, JAK1, EWSR1, AFDN, SLC25A6, DDX42, CALR, YWHAQ, MYH9, REG1B, GOLGA4, PDCD4, LAPTM4A, TECPR1, SURF4, PSMD6, RPL18, DAP, HEYL, PTMA, DDIT4, SF3B1, SARS1, SLC3A1, TMSB4X, SERPINE1, EIF3H, AQP1, TTC3, SLC38A2, SLC38A10, RPL8, YBX3, DDOST, GPRC5C, PEX6, CYB561, CDKN1A, DEPP1, ELAPOR1, MACF1, AHCYL1, KLF9, AKAP13, CTNND1, RPL3, BRD2, LAMP1, CELA2B, TNS1, EPHX1, NIBAN2, ELL2, ERGIC3, TPST2, TMEM97, PLA2G1B, TM4SF1, ALB, CCNL2, BIRC6, KIF5B, HUWE1, HNRNPK, RPL27, CYB5A, AARS1, GOLGA8B, EMP1, SERPINB1, VCL, SERPINA5, SND1, BTG2, GOLGB1, GPT2, RPL35, EPRS1, KLF6, LGR4, CCND1, RPS23, SRPRA, UBE2H, ABAT, IAPP, GLG1, CUZD1, RPL37, NDST1, RPL10, RHOBTB3, SEL1L, MYO1C, HERPUD1, RPL30, TMEM59, RPL29, PTPRN2, ERO1B, SLC25A36, PNLIPRP1, TNS3, ACTB, NUPR1, NUMA1, DUSP1, HYOU1, ATP5F1B, TRAM1, IPO5, CREB3L1, IFRD1, SNRNP70, OGT, HID1, RPL28, RPS8, PAIP2B, SERPINF1, ADAR, CTSB, PDXDC1, RPS14, AZGP1, NIBAN1, TP53INP1, ILF3, WDR6, HADHA, H1-0, FAM120A, BNIP3, SLC38A5, RPL7A, VEGFA, SF1, HM13, SLC7A1, EZR, SSR3, INSIG1, PTBP1, SRRM2, TIMP3, SFPQ, EPB41L4B, FGFR1, PACSIN2, LRIG1, DDR1, PSAT1, TCEA3, IL6ST, SLC41A1, RRBP1, CFTR, FLNB, PBX1, CBS, ZNF664, HOMER2, RPL19, SERPINB6, MAT2A, STAT3, SLC25A3, TC2N, PLXNB2, IMPA2, NOTCH2, EGF, CXCL12, ERP27, FURIN, CCN2, CELA2A, UBC, FKBP5, SLC39A5, APLP2, UBL3, KRT8, KLF13, SYNE2, EIF3E, GNB1, RPLP0, AZIN1, RBM39, CLTC, RPL4, THBS1, RGS2, ALDH1A1, REG1A, SPCS3, PDK4, SERINC1, PGGHG, CCN1, PRKCSH, RPS4X, C7, MKNK1, EIF4B, ITGB1, RPS6, PRSS1, KTN1, KIF1A, AP3D1, LRPAP1, RBM3, QSOX1, SEC61A1, SYCN, C3, LARP1, TMT1A, SON, UBXN4, PRSS3, RPS5, AHNAK, ECE1, AOX1, ARCN1, GRB10, SLC39A14, NOP53, BTF3, TGOLN2, TACC1, GANAB, DDX3X, ACADVL, SIDT2, CTRB2, PDIA2, A2M, HLA-E, LMF2, PTP4A1, SORBS2, TM9SF2, SRSF6, TMED10, YWHAZ, CDH1, UTRN, HSPA8, CD164, SEC63, MAN1A2, EIF3D, SCARB2, ATP2A3, AMY2A, TKT, TOMM20, PRRC2A, LDHB, KLF10, ATP1A1, LMAN1, RPS12, ERN1, PABPC4, SGK1, ITSN2, EIF4G1, ENO1, SLC25A25, SYBU, PKM, INSR, EEF1A1, ELF3, CA12, MAP4, TOB1, COCH, FOSB, SLC43A1, RPS9, FGL1, REEP5, MCL1, HNRNPH1, COPB2, DYNC1H1, PAM, EIF5, SH3YL1, SIK2, CAPRIN1, SNRNP200, SEC31A, BACE1, TMBIM1, SERBP1, TCIRG1, KLK1, CTRB1, NUCB2, IGFBP2, GDI2, JADE1, ALDH1L2, TGFBR2, RPS19, MLEC, RPS13, CLK1, RPS24, TMPRSS2, ACTN4, PHGDH, GLUL, EIF3A, ERRFI1, BSG, RPL31, MATR3, DSP, CTDSP2, SH3BP4, RBPJL, NFIC, ITPRID2, FBLN1, ULK1, NTRK2, ATF4, GSN, RPL34, CDC50A, EDF1, MUC1, HSPA9, RPS20, IL22RA1, PER1, TENT5C, ABHD2, ANXA4, ENPP1, LMNA, EIF3L, AQP8, MARCHF6, BHLHE40, ZFAND5, LENG8, PNLIP, CMPK1, SLC4A4, NR5A2, RAP1GAP2, CD46, EPAS1, MKNK2, AMY2B, MCFD2, TPM3, SPTBN1, RAB11FIP1, FOXO3, EEF1D, SSR2, FNDC3A, PLTP, KIF1C, BCAT1, BCAP31, SERPING1, COQ8A, ANPEP, MTUS1, CTNNA1, RPL10A

Column: mmc5.xlsx-Table_S4-Unnamed_43
Genes (103): RBX1, COX4I1, BEX3, LRRC75A, HBA2, XPNPEP3, SOX4, COX8A, ERH, PTP4A2, GPX4, TUBB4B, PCBP2, ROMO1, RBP1, RPL12, PDIA3, CAPNS1, QARS1, ILF2, IGFBP5, NDUFA1, PTMS, TRIM28, SPINT2, MDK, NDUFA13, MEST, RPS4Y1, ATP5PF, MAZ, MDH1, TUBA1B, HNRNPL, IGF2, PSMA7, PFDN5, EIF3K, MYL6, ATP6V0C, RBPJ, ATP5MC3, COX6B1, TSPAN3, EEF1B2, SKP1, EIF3C, GSTP1, CAPZB, CTSD, SRP9, COL5A1, NACA2, CCT3, DLK1, TXNDC17, MRFAP1, ATP5IF1, SELENOW, NBEAL1, NDUFB9, HNRNPA0, RPL27A, KDELR2, INS-IGF2, SERPINA1, GABARAP, MORF4L1, HBG1, ATOX1, TMEM258, TMEM205, HNRNPUL1, APOE, RAC1, HBA1, EID1, LGALS1, IGFBP7, TUBA1A, PPDPF, SERPINH1, PFN1, COL6A1, MZT2B, COL1A1, GNAI2, VPS28, TPI1, TMSB10, FIS1, RHOC, USP22, CDKN1C, RPS15A, ZNF90, MTCH1, TLE5, FXYD2, FXYD6-FXYD2, HMGN3, COL4A2, HBG2

Column: mmc5.xlsx-Table_S4-Unnamed_44
Genes (22): DDX17, FLNA, UBE2D3, TMEM123, EIF4H, DSTN, CTNNB1, HNRNPU, EIF1, PRKAR1A, HNRNPDL, ANXA5, XRCC5, SRSF5, TM9SF3, ADD3, PABPC1, HSP90AA1, TLN1, SEPTIN2, CLSTN1, SEC62

Column: mmc5.xlsx-Table_S4-Unnamed_45
Genes (28): XBP1, GP2, CPB1, CEL, CD74, SERP1, CD81, PRDX4, SERPINI2, ATP1B1, TTR, DAG1, CD59, CELA3A, SLC7A2, CLPS, CELA3B, CPA1, CTRC, SLC25A5, GCG, LUM, DPEP1, GATM, PEBP1, CPE, INS, RPS16

Column: mmc5.xlsx-Table_S4-Unnamed_46
Genes (74): RPL35A, APP, ACTG1, ATP5F1A, RPL32, NUCLEOLIN, FOS, RARRES2, RPS11, CCNI, HDLBP, RPLP1, C6orf62, CD63, JUN, DCN, CALM1, PDIA6, CSDE1, RPLP2, ZFP36L2, CLU, COL3A1, TMED2, VIM, DDX5, YWHAE, GAPDH, TMBIM6, EGR1, SPINK1, RPL13A, CST3, RPL23, RACK1, H3-3B, RHOA, NACA, ALDOA, OS9, CNBP, P4HB, BTG1, CPA2, B2M, CIRBP, RPL36, HSP90AB1, PSAP, RPS3, FTL, UBA52, HNRNPA2B1, ARF1, RPL37A, GNAS, RPL13, COL1A2, RPL11, ELN, ITM2B, RPL15, OAZ1, SPARC, EIF4A2, HSP90B1, TPT1, EIF4G2, RNASE1, SSR4, EEF2, CANX, ZFP36L1, SARAF

Column: mmc5.xlsx-Table_S4-Unnamed_48
Genes (72): U2AF1, SREK1, CLNS1A, MARCKSL1, FUT5, SELENOH, TCEAL9, HMGB2, RBPJ, PPP2CA, PXDN, MCM7, CTNNBIP1, NCAM1, ANAPC11, TYMS, FKBP3, LAMTOR5, DCTN2, IGBP1, CYBA, PPIG, EVL, ARL6IP4, ELAVL1, STMN1, H2AX, PRDX4, SNRPB, SRSF7, HBG1, PCLAF, HMGA2, POLR2F, NDUFS6, SOX2, CACHD1, PLAT, NASP, RPS4Y1, ISYNA1, LBR, KLF5, TAF10, HBE1, KHSRP, AKIRIN2, PBX1, ATOX1, CCT2, SEMA3D, PFN2, DCTN3, LRRC75A, VCAN, HACD3, SLC7A2, BASP1, CBX3, IGF2BP1, CDKN1C, TMSB15A, FBL, TSPAN6, ZMYND8, NDUFA11, CLTA, TCF25, CRABP1, PPP1R12A, SORBS3, GUK1

Column: mmc5.xlsx-Table_S4-Unnamed_49
Genes (36): UQCRQ, CNN1, IGFBP4, TSPO, CTSL, RAP1B, IGFBP7, ACTN1, GNG11, DES, PPP2R1A, RABAC1, SOX9, RAB5C, VCL, NDUFA12, PNPLA2, ZNF207, FCGRT, LAMTOR4, MYADM, RARRES2, MZT2A, TGFB1I1, MUC5B, ENSA, VEGFA, HMGN3, YWHAH, COL4A1, UQCR11, NDUFB9, ID1, TOB1, FXYD3, TRIOBP

Column: mmc5.xlsx-Table_S4-Unnamed_50
Genes (787): LENG8, HSD17B4, NFE2L1, PGA3, MYL12A, SRSF3, PTPRK, SLC44A4, OCIAD1, SLC44A1, CTSZ, RPL30, TRAM1, ATF4, RPN1, SRSF1, EIF2S3, KITLG, TMED10, ERAP2, LRP10, DDX42, SSR3, WIPF1, CDV3, PRKAA1, ADAM9, DDX6, COPB1, BCAS1, FOSB, SRPRA, HLA-DRB5, MPRIP, EIF3E, ACO2, HIPK3, SLFN5, ARHGEF12, USO1, CLIC4, RPS8, TMT1A, PERP, TMEM248, SLC44A2, MGAT1, COL6A2, OGDH, RPL4, LAMB2, COQ8A, MED13, ECPAS, SLC38A1, HLA-DRA, RTN4, EIF4G1, SDC4, TAPBP, MARF1, ITGB1, CD2AP, CNOT12, ENO1, RPL27, KIF1C, TBL1XR1, CFH, ACSL1, ITM2B, HNRNPK, MACF1, ALAD, CCNL2, ZNF664, SURF4, RBL2, RPL18, LPP, KDM2A, SMARCA2, ATP4A, RBM25, CAP1, PRKACB, VCP, NOP53, SYNE2, KMT2D, BIRC6, RAD23B, ARSD, ARCN1, ITGAV, SLC25A36, GPT2, UBXN4, CDH1, TMED9, TNPO1, GPBP1L1, TSC22D1, GPR155, CTNNA1, ERP29, ANAPC16, PIK3R1, PGA5, SLC25A3, DDX5, TM9SF2, XRCC6, EIF3H, DNAJC3, CLIC6, NCKAP1, TAGLN2, HNRNPD, HPGD, SLC39A14, AKR1B10, COPA, CAPN2, CFL1, ARL6IP5, MYL12B, ATP1A1, SH3BGRL2, FAM120A, RPL3, HSPA9, OGA, SKIC3, CDC42BPA, CA9, NFKBIA, H6PD, MVP, C1orf116, GDI2, MAL2, VAPA, MYO10, ACTB, GGA2, EWSR1, COBLL1, CD47, ASPH, MBNL1, AK3, CBX5, DDX24, HLA-DPB1, ANXA10, LRPPRC, NONO, PLEC, PGRMC2, SUCLG2, STT3B, PRKCI, SRGN, UBA1, AQP4, MAPK1, EIF4EBP2, ATRN, ABHD2, CDC50A, FLNB, EPAS1, CXCL14, GOLGB1, BTF3, RANBP2, SERINC3, WAC, CDC42, SON, NR3C1, EIF3A, ANXA6, FILIP1L, ESRRG, RAF1, PJA2, RPS5, RHOB, AFDN, CLU, SRCAP, CMTM4, SMIM24, TARDBP, APH1A, TSC22D3, OGT, RESF1, BRD2, MXRA5, MECOM, HNRNPC, ATP11B, SH3BGRL, DDR1, SEC16A, VSIG1, FAR1, RAP1GAP, RAB10, RPS23, TENT5C, TACC1, ZKSCAN1, MED13L, ELF1, ANXA4, IVNS1ABP, ATP5PB, HADHB, NBEAL2, RPS12, ETS1, PTP4A1, PGA4, PRKDC, RAPGEF1, ESYT2, BIRC3, RAC1, PFKL, CYFIP2, AHCYL2, IL7R, TAX1BP1, TLN1, BMPR2, RPL29, COPZ1, PHKB, SLC60A1, AP2M1, LTF, TNS3, TIMP3, SIK2, ADAM28, CLIC1, TPM3, ARID1A, AHR, RPL22, AFF4, ASH1L, PAFAH1B1, LITAF, SEL1L3, ALDH2, RPS13, SLC4A2, RAB1A, UTRN, GATM, KRT8, DHCR24, ADD1, PDE4DIP, DNM2, DDOST, UBE2J1, RNF213, SEC61A1, CYBRD1, SELENOF, CTNNB1, ILF3, USP7, CTTN, DAP, ENAH, WSB1, EIF2AK1, A2M, INSIG1, TNIP1, HNRNPH3, SRP14, KTN1, PTBP1, IPO5, SGK1, SLTM, CXCL17, NBR1, ATP5F1B, FOXN3, ASAH1, IDS, ZFAND5, SST, STAT1, PUM2, SHROOM3, NCOR2, FBXL5, GLUL, PRRC2A, ZNF106, EIF1, SLC25A4, UQCRC2, UHMK1, PCNP, TNFAIP3, MYH9, SDC1, PRDX3, FAT1, ST13, TPD52, UBC, H1-0, ADIPOR2, AKAP9, HIP1R, KIAA0319L, IGF2R, TMEM123, PTMA, TBC1D9, EIF5, PDK4, YWHAQ, ALCAM, HLA-DQA1, MS4A1, RSL1D1, HK1, DENND11, CD46, AP1G1, GNAQ, GSPT1, PABPC4, VPS35, PARP14, DDB1, ARFGEF3, HERPUD1, REG1A, YAP1, RPS4X, KCNQ1, TUBB, GCN1, CYLD, STX12, PTBP3, HMGCS2, HSPA5, CORO1A, RPS25, VMP1, RAB27A, FNDC3A, DIAPH1, PICALM, RPS9, ITPRID2, RPL10A, CCDC47, SETX, RPS19, SRSF11, DUSP4, LMAN1, HLA-C, ABLIM1, SERPINA1, DSP, SF1, CTDSP2, C6orf89, LAMC1, STK17B, KLF13, HLA-A, ATM, MAP4, TPR, KIAA1191, NIN, ATP8A1, EPRS1, MAN1A1, RPL10, PRPF8, GNB1, STARD10, PDGFD, PBXIP1, LTAP1, SUMF2, ARPC2, LRP1, YWHAZ, PIGR, SERPINB1, RBM47, CYB5R1, SERF2, CMPK1, UBR5, SAMHD1, TMEM181, HNRNPA3, PPP2R5C, SLC9A3, WASF2, HNRNPM, LCP1, G3BP2, RBMX, HLA-E, TRIP11, CAB39, ARFGEF2, CAPRIN1, HDGF, GNG12, HSPA8, LRRFIP1, FUT9, TMEM245, C11orf58, UBQLN1, SF3B2, ELL2, ZBTB38, SEC62, EEIG1, MFN2, MTUS1, ZNF24, DGKD, CEP350, G3BP1, CD164, PRDX6, SP1, PGK1, RAB7A, NUFIP2, TIMP2, RALGAPA2, CD81, TGFBR2, BLTP2, GRSF1, ETNK1, ANXA11, SH3YL1, SNRNP70, RPL37, SEC31A, ERGIC3, ATP6V1G1, DOCK8, HECTD1, C1S, BAZ2A, POSTN, PAM, PLXNB2, TRIP12, LAMP2, CD44, KIF13B, SLC39A7, LAPTM4A, TMSB4X, MYO1C, COPB2, EML4, USP24, PTGER3, LRBA, KMT2C, SF3B1, XYLT2, MARCHF6, RAP1GAP2, REEP5, ATP2A3, CHD2, KDM5C, PRDX5, HADHA, RPS6, GSTK1, BCLAF1, ATP8B1, NDFIP1, ERBIN, IPO7, SLC38A2, PALLD, SEC14L1, UBE2H, RPLP0, SLC9A4, SFPQ, SYNE1, CAT, PDIA4, LIMA1, SSR1, CPT1A, RPS14, TOP2B, PTPRC, IQGAP2, DNAJC10, MBTPS1, LARP1, SERP1, ACIN1, YME1L1, COX7C, UQCRC1, WDR82, AKAP13, ARL6IP1, ADNP, PRDX1, MGAT5, HUWE1, AFTPH, CDC42SE2, SPTAN1, CA2, KCNE2, RAB14, VPS13D, ERGIC1, TGOLN2, AKR7A3, PGC, BAG6, SUN1, GKN1, ZMYND11, RPL5, SLC40A1, KLF9, FLII, CHP1, ELAPOR1, ACTR3, LEPROT, VDAC1, TRIB2, MYCBP2, FOSL2, SND1, PDHA1, KMT2A, RPL19, ANXA5, HLA-DRB1, VPS13C, HDLBP, CALR, USP9X, GNS, EDEM3, CXCR4, AZIN1, ALDH1A1, LAPTM5, NNT, GFPT1, IDH2, SEL1L, NQO1, PDS5A, EFCAB14, RNF10, HNRNPH1, COPG1, PKM, ERBB3, ST6GALNAC1, HLA-DQB1, B4GALNT3, ARHGDIB, DAG1, SLAMF7, CLCN3, PRRC2C, SYNCRIP, FAM107B, EIF4B, STAU1, CYCS, SLC25A6, SDCBP, GKN2, PHF3, RPL8, SSR2, MIA3, ZC3H11A, MUCL3, WARS1, ATP2A2, STAT3, HERC1, MYRF, IARS2, EPN1, GPRC5C, SPARCL1, ARPC5, IL6ST, RPL31, FAM168B, RPL7A, NET1, COTL1, MYH11, ATXN7L3B, SERBP1, CGGBP1, EPB41, LIPF, B4GALT1, IFNAR1, NCOR1, STAT6, TRIM2, PDGFRA, PCM1, STT3A, DUSP1, RGMB, RPL36AL, CPA2, SMG1, CTSS, VSIG2, PTPN11, GLOD4, RAB11FIP1, DDX3X, FUS, USP34, CNDP2, NDUFS1, PDXDC1, PRKCSH, MAT2A, SDHA, DST, NEDD4L, UBL3, RAB2A, CTSC, RPL28, ANAPC5, EIF3D, ADAR, RAB11FIP2, ADH1C, TUG1, UGCG, CAPZA1, GANAB, EEF1A1, CDK6, PAPSS1, RPL34, JAK1, FGD4, TPP1, RBM3, BLTP1, DCAF7, RPS20, BTN3A2, ACADM, SPCS3, RRBP1, HLA-DPA1, RGS5, SYPL1, PDCD6IP, ACSL3, DYNC1H1, LAMB1, NARS1, RPL14, HDAC1, RBM39, LAMP1, ACSS1, RPL38, ZNF638, CCT7, FGA, LIFR, PAPOLA, DHRS7, STAG2, CNOT1, WNK1, GABARAPL1, CD74, AHCYL1, ARPP19, ATRX, LMO4, TPM4, SEPTIN9, KCNJ16, YBX1, CCNG1, KRT19, IQGAP1, UBB, SERINC1, ARHGAP18, THRAP3, TP53INP1, MSN, CPD, PARP1, BPTF, CRTAP, MCL1, UBE2D3, CTNND1, ITPR3, BSG, SECISBP2L, HYOU1, MATR3, JCHAIN, EIF4H, PRKAR1A, ARF3, NTN4, CAST, ATP13A3, AP2B1, TOMM20, GOLGA4, ST6GAL1, GHITM, HLA-B, EDF1, C3, LUM, HP1BP3, ATP5F1C, PLVAP, ACTN4, NFE2L2, IFI27, ITGA6, GLG1, AHNAK, SNX1, TRAK1, CLINT1, LGALS3, CEMIP2, C16orf89, UBR4, RPS24, PLEKHB2, DLD, CCN2, NOTCH2, KLF6

Column: mmc5.xlsx-Table_S4-Unnamed_51
Genes (107): TUBA1A, GPX4, FSTL1, MORF4L1, TMEM205, LDHA, SELENOW, SRSF2, COX6B1, HBA2, NDUFA13, ZNF90, RBFOX2, TPM1, ILF2, COL4A2, EID1, MZT2B, SMARCC1, S100A10, TXNDC17, HSPD1, KDELR1, ELN, ATP5PF, TMPO, MEST, IGF2, H2AZ2, GSTP1, EIF3C, SRP9, PSMA7, PCBD1, MAGED2, TAX1BP3, NDUFB11, CTBP1, ATP5IF1, C12orf57, TCF4, MAZ, FOXP4, MIF, MDK, NBEAL1, ELOB, ACTG2, TOMM7, FKBP8, SKP1, ATP6V0C, HBG2, CCND2, RBX1, COX8A, INS-IGF2, OST4, TUBB2B, FIS1, CCT3, CELF1, HNRNPL, TAGLN, XPNPEP3, SERPINH1, EMILIN1, TUBB4B, TPM2, HBA1, RBP1, PCBP2, TOP2A, MACROH2A1, NACA2, UQCRH, PTN, RTL8C, MYLK, HNRNPA0, VPS28, PITX1, TPI1, MYL9, MRFAP1L1, COL5A1, RPL12, CS, CCT6A, PA2G4, NDUFA1, EIF3K, TMEM258, MAP1B, SOX4, ANP32B, PPDPF, FOXP1, PCBP1, BEX3, TUBA1B, FAU, PHB2, GABARAP, PTMS, GLB1, RPS15A

Column: mmc5.xlsx-Table_S4-Unnamed_52
Genes (34): DSG2, CHD3, PTPRF, MRFAP1, COX4I1, PNISR, XPO1, SRSF5, CTSB, PPP1CC, CHD4, CLK1, EPCAM, SRSF6, KPNB1, HSPG2, HIPK2, HSP90B1, HNRNPUL1, DHX9, HMGB1, IRF2BP2, CD59, EIF3L, OS9, FBLN1, SARAF, POLR2A, TTC3, HNRNPF, MLEC, LTBP4, CALM2, RPN2

Column: mmc5.xlsx-Table_S4-Unnamed_53
Genes (60): MMP2, CYSTM1, STARD7, TSPAN8, FN1, MDH2, PSME1, LYZ, ADD3, TFF2, DAZAP2, MUC6, ATP1B1, SLC12A2, PPP1CB, PDCD4, GHRL, SCP2, NUCB1, CSRP1, BTG2, CBLIF, NDRG1, NDUFV1, TMBIM1, EZR, SIDT2, FHL1, FMOD, SEPTIN2, SAT1, ATP4B, GRN, DDX17, RNASE1, SLC25A5, CHGA, TFF1, CTSH, ACADVL, PSCA, S100A6, MUC1, TMPRSS2, NHSL3, PTTG1IP, CYB5R3, XBP1, GOLM1, TMEM59, LMNA, KIF5B, NPTN, LRIG1, MUC5AC, NUMA1, CTSE, S100P, GSN, QSOX1

Column: mmc5.xlsx-Table_S4-Unnamed_54
Genes (131): MTCH1, RPL37A, CLTC, AGR2, P4HB, ATP5MC3, KDELR2, ALDOA, COL1A1, FOS, RACK1, EIF4A2, LGALS3BP, RPS11, COL3A1, TMED2, ITM2C, USP22, SPARC, NAP1L1, ACTG1, UBA52, YWHAE, GNAS, CLDN18, VIM, APLP2, QARS1, EEF2, LDHB, PTGES3, CALM3, SCARB2, GAPDH, SET, HNRNPU, TSPAN3, DEK, SPTBN1, RPL23, PTP4A2, DCN, HNRNPDL, ARF4, CALM1, MDH1, KCTD12, APP, CALD1, TMSB10, PEBP1, ATP5F1A, ZFP36L2, PSAP, RPL35A, CNBP, RPS3, XRCC5, SRRM2, RPL36, CST3, RPL27A, ZFP36L1, RPLP1, BTG1, TRIM28, RPL13A, COL1A2, RPL13, SREBF2, SSR4, H3-3B, CIRBP, MYL6, HNRNPA2B1, RPLP2, TM9SF3, LASP1, CCNI, DSTN, IGFBP5, C6orf62, MFAP4, FLNA, CAPNS1, ACTR2, FTL, CD63, IGFBP2, LUC7L3, B2M, CAPZB, PDIA6, RPL11, CANX, RAD21, TLE5, EIF4G2, HSP90AA1, NACA, PFN1, PABPC1, SNRNP200, ARF1, WDR1, NUCLEOLIN, KHDRBS1, PDIA3, YWHAB, RPS16, CSDE1, SPINK1, HSP90AB1, PFDN5, RAB11A, TMBIM6, RPL32, TPT1, NR2F2, RPL15, COL6A1, EGR1, RHOA, OAZ1, JUN, CKB, NUCKS1, CTSD, MTDH, GNAI2, SPINT2

Column: mmc5.xlsx-Table_S4-Unnamed_56
Genes (93): SAP18, HNRNPUL1, ZMIZ1, PSMA2, TRA2B, SLC25A5, CTDNEP1, CBX3, HSBP1, MRPL20, TBCB, TMEFF1, ADD3, SET, DDX1, FHL1, GNG11, PHOX2B, POLR2B, RAB5C, GNG2, EIF3B, PTP4A2, GATA3, AHSP, TUBB4B, KHDRBS1, HMGB2, GAS1, H2AZ2, NR2F2, STMN1, QARS1, PSMD10, CUEDC2, CTBP1, PTMS, KDELR1, NNAT, NDUFS4, APLP1, KPNA2, RHOC, CTSC, VBP1, ATP6V1G1, MZT2A, APEX1, TMEM9, SSBP1, ATP5PO, SFRP1, KHSRP, PLAC9, U2AF1, SRSF2, EEF1A2, NPR3, RBFOX2, NDUFA12, STMN4, HNRNPR, IFI27L1, MLLT11, SMC4, ALDH1A2, ZNF207, EIF3K, CCND1, COL6A1, TUBB2B, TOMM70, TMED9, ILF2, TPM1, MTPN, TXNL1, TCEAL4, RAD23A, RPL12, PFDN5, ELAVL3, NDUFB9, TRIM28, ANP32B, TOP2A, HNRNPA0, GPC3, SERPINH1, HBE1, S100A10, HNRNPL, RTN1
